Paper: PMC6379258
Source: Rummagene, which extracts columns of genes from supplementary tables. Genes are given as human symbols even where the study used another organism, and not in the table's order.

Column: fimmu-09-03136.nxml--Candidate_genes
Caption: B-cell development and transcription factors as well as components of various signal transduction pathways (**Table 2**)  Chromosomal locations of GWAS-verified SNPs or genuine germline gene defects that predispose to the development of particular types of childhood ALLNot specifiedTP63IKZF1MYC?PAX5CDKN2A & CDKN2BJAK2PIP4K2AGATA3ARID5BLHPPPTPRJETV6ELK3PTPN11CEBPECREBBPTP53IKZF3STAT3
Genes (17): ARID5B CEBPE CREBBP ELK3 ETV6 GATA3 IKZF1 IKZF3 JAK2 LHPP PAX5 PIP4K2A PTPN11 PTPRJ STAT3 TP53 TP63
